Paper: PMC3092117
Gene lists read by software from the paper's tables and supplementary files (Rummagene). Names were converted to human gene symbols, whatever the organism studied; row order is not kept.

Column: gm187.nxml--Gene
Caption: drugs. P-glycoprotein is an efflux transporter also called adenosine triphosphate-binding cassette, subfamily B, member **1**  Clinically relevant pharmacogenomic targets for pain managementABCB1CYP2D6UGT2B7COMTOPRM1
Genes (5): ABCB1 COMT CYP2D6 OPRM1 UGT2B7
